Paper: PMC10568837
Gene lists read by software from the paper's tables and supplementary files (Rummagene). Names were converted to human gene symbols, whatever the organism studied; row order is not kept.

Column: 13075_2023_3183_MOESM1_ESM.docx-0-Gene_Symbol
Caption: of 42 specific genes associated with cellular senescence and/or CBX4 as previously described (Table **S1**)  Additional file 1: Table S1. qPCR custom microarray panel (Qiagen, 330171). Supplementary Figure 1. The Western blot underwent a selective exposure with a cutoff at 70 kDa, reflecting substantial variations in protein expression levels between CBX4 and β-actin. In Fig. 1A, the blot was further tailored to highlight regions specific to the Control (Ctrl) and CBX4 Wild Type (WT) samples; Fig. 2B, focused on CBX4 WT and its mutants within the molecular weight range of 70-100 kDa for CBX4 and 40-55 kDa for β-actin
Genes (16): HDAC1 SIRT1 E2F1 DAO BMI1 NECTIN4 TP63 PARP1 STAT1 CSNK2A2 BAX MDM2 TNF B2M CDKN1A SLC25A16

Column: 13075_2023_3183_MOESM1_ESM.docx-0-Gene_Symbol_1
Genes (15): STAT3 IL6 CDK1 CBX4 PRODH PCNA FAS E2F7 YWHAZ DNMT1 EPN3 BCL2 CDKN2A RB1 MYC

Column: 13075_2023_3183_MOESM1_ESM.docx-0-Gene_Symbol_2
Genes (14): MDM4 LY6D E2F3 DPP4 ATM ATR NFKB1 CDK4 SUMO1 TP53 RING1 SLC52A1 CXCL8 SOX2
